Source: Rummagene, which extracts columns of genes from supplementary tables. Genes are given as human symbols even where the study used another organism, and not in the table's order.

Genes (8): HDAC1, HDAC10, HDAC11, HDAC2, HDAC3, HDAC4, HDAC6, HDAC8
Column: main.nxml--Isoform
Caption: HDAC isoform selectivity, compound 30a was examined against representative HDAC isoforms. As depicted in **Table 3**  HDAC isoform profiling of compound 30aHDAC1HDAC2HDAC3HDAC4HDAC6HDAC8HDAC10HDAC11

Paper: PMC7452071
